Paper: PMC10638057
Gene lists read by software from the paper's tables and supplementary files (Rummagene). Names were converted to human gene symbols, whatever the organism studied; row order is not kept.

Column: main.nxml--Gene_names; main.nxml--Protein
Caption: compounds and 13 proteins. The protein, PDB-ID, and Unique Ligands data are shown in **Table 4**  Protein, PDB-ID, and unique ligandsPRKCAAKT1STAT3MAPK14SRCRELAHSP90AA1TP53JUNMYCEGFRMAPK1MAPK3
Genes (13): PRKCA MYC JUN MAPK3 TP53 SRC EGFR STAT3 MAPK1 HSP90AA1 RELA MAPK14 AKT1
